Source: Rummagene, which extracts columns of genes from supplementary tables. Genes are given as human symbols even where the study used another organism, and not in the table's order.

Genes (9): CCR1, CD177, CFB, GAPDH, IL18RAP, PDCD1LG2, TLR8, TNFSF14, TREM1
Column: jvi.00783-26-s0010.xlsx-Primers_for_qPCR-For_genes

Paper: PMC13776666
